Paper: PMC2849007
Source: Rummagene, which extracts columns of genes from supplementary tables. Genes are given as human symbols even where the study used another organism, and not in the table's order.

Column: v1.xml-Table_1-GeneName
Genes (13): G0S2, CRIP1, ALCAM, TM4SF1, MCAM, C4BPB, S100P, LAMB3, CDA, TCIM, OPN3, SAT1, TUBB2A
